Gene lists read by software from the paper's tables and supplementary files (Rummagene). Names were converted to human gene symbols, whatever the organism studied; row order is not kept.

Genes (15): PAX8, MME, CD163, CD99, ALK, CD34, NKX2-2, PTPRC, DES, INSM1, SYP, PMEL, ERG, TFE3, CD68
Column: 13000_2023_1304_MOESM1_ESM.xlsx-List1-Table_1_List_of_antibodies
Caption: Additional file 1: Table 1. List of antibodies

Paper: PMC9881279
